Paper: PMC12721125 (part 141 of 164)
Source: Rummagene, which extracts columns of genes from supplementary tables. Genes are given as human symbols even where the study used another organism, and not in the table's order.

Column: peerj-13-20467-s006.xlsx-c5_go_v2023_2_Hs_symbols-Unnamed_899
Genes (156): SST, LY9, PLCG2, VRK3, PNLDC1, SPTLC1, RHOA, TUBB8, MAPK14, SLC27A1, SLC5A7, USP38, SYCP2, SEC24C, SLC39A7, UBR1, RANGAP1, OTUD7B, PSRC1, PICK1, WNT8B, NUP98, NAPB, MUC16, PHF12, TRIM68, RBM20, XRCC6, TRIML1, ST3GAL2, LYN, SEMA3G, SLC26A4, PDPK1, TNNI3, NCAM2, S100A4, TPRG1L, TRIM34, MYO1A, SAP30L, PIEZO1, PRKAR1A, TLR7, MAPRE2, SOCS1, PYCARD, MRPS25, ZNF224, USP8, SIX4, RIOK3, ZAP70, MPL, PTCH2, KATNAL2, PDLIM4, OSBPL5, TRIML2, TNFSF10, TAF7, MAST4, SLC2A13, TEKT4, LMO4, VAPA, LIPA, TERT, RANBP1, ZNF23, SOAT1, MOG, LZIC, TULP1, NRN1L, STK11, SCNN1G, UBASH3B, NKAP, SERPINF2, SNX6, VEGFA, SNCA, TUBB1, SPACA9, KLF9, PKIG, TUBA1C, TIPE2, NVL, PDGFC, SULT1A2, OR5AP2, KYNU, SHPK, SYCE1, RRAS, MT-CO1, WNT5A, PGF, MCM7, TFIP11, TMEM119, LRRTM1, PTEN, PHAX, HYKK, NR5A1, NCKAP1L, TNNC2, MECP2, SFXN2, SPTBN1, VEGFB, TAS2R10, MDM2, PRNP, SLC30A2, TAL1, PCDHB4, PCSK4, PCNA, TUBA1A, PSMD2, PICALM, LALBA, NUP155, MME, PSMA7, TPM1, PTK2B, POGZ, PLAA, SLC35E2B, TBK1, SFTPD, ZBTB47, MMP8, MADCAM1, SDK1, PLAC8, PCGF3, PGAP3, UFL1, SLC6A4, MBD5, SCRIB, RO60, MYOZ3, PITX1, SEC24B, RUVBL2, OR2A42, NPAS2, TRAF2, WFS1

Column: peerj-13-20467-s006.xlsx-c5_go_v2023_2_Hs_symbols-Unnamed_900
Genes (159): SLC39A1, SLC5A8, PTPA, STK38L, ST6GAL1, RHOB, SLC30A3, TREM2, MSR1, PCGF5, NKX2-2, SLC26A5, NUPR1, STBD1, SPTLC2, OSBPL6, PDPN, SAE1, LAMP3, TUBA3C, PICK1, WT1, SLC27A2, PCDHB5, SYCE1L, NCOA1, TSPAN6, OR5AR1, TRIM8, TRAF4, LITAF, RBM22, PHB1, NUP160, SRC, YBX1, SLC6A5, PROC, MYO1B, LZTS1, UBD, USP50, SYK, OR2A5, UFM1, WNT10B, TRIM35, RIPK2, PSMD3, PKMYT1, MT-CO2, TNP1, ZBTB48, SEC24D, PYHIN1, SDCBP, PINK1, PDYN, ZFYVE21, MED1, PRKCA, PSMA8, TRAF3IP2, TRIML2, MARCO, SPAG17, MADD, PCNT, NAPG, RXRA, PLD1, OR4F5, MCM8, ZNF239, TMEM131L, LZTFL1, MOAP1, MAPK15, NR5A2, SULT1A3, PIEZO2, WNT5B, SLC30A5, TET1, TUT4, PTEN, PKIA, TBX1, TAS2R13, PLAG1, UBR2, VIPAS39, WNT6, NPLOC4, SLC10A7, RRAS2, MRPS26, MNDA, SECISBP2, SEC61B, TNNI1, VCP, PDGFD, TLR8, RANBP17, TFRC, OAS1, SOAT2, RPF1, TNFRSF13C, SFXN3, P2RX7, MUC17, PCSK5, NRP1, KCNAB1, TUBB2B, PTAFR, LY96, IARS1, PGRMC1, PODXL, RANGRF, PHF2, LACC1, ZNF232, NCDN, TP63, PLCB1, TAL2, SOCS5, VEGFC, LOX, WASHC1, SEMA4A, MASTL, PIK3C3, POLA1, SCX, PTGIS, MPZ, TUSC2, WEE1, SLC46A2, TEKT5, TUBA1B, TAF9, SNX9, LRRTM2, SETDB1, SGIP1, SOX4, SIX5, SARNP, KLHDC3, MBL2, LYPD1, MECOM, MYPN

Column: peerj-13-20467-s006.xlsx-c5_go_v2023_2_Hs_symbols-Unnamed_901
Genes (159): SEMA3A, POLDIP2, TRAPPC11, SCG2, RHOJ, PHB2, VAMP7, SULT1A4, PDGFRA, PHAF1, MKS1, UCP2, TNNI2, LYAR, SEMA4B, PCDHB6, PTER, PRKCB, PTBP1, TESK1, TYRO3, PLCG2, VEGFD, SOS1, LACRT, LZTS2, PADI2, MRPS27, MBP, TUT7, MCM9, LRSAM1, LONP1, MPZL2, MEF2A, OR5AS1, MAG, UNC5B, SLC30A4, MOV10, RIPK3, PHF24, M6PR, PLCE1, SLC4A2, PDCD6IP, TAS2R14, PIK3R1, RPL10, VPS4A, PEX5, WEE2, PSMD4, TRIM36, PROCR, RXRB, SREBF1, RREB1, SLC39A12, TAOK1, TARBP2, SEL1L, SDE2, SPAG5, PKN1, MYZAP, SFXN4, PTPN6, TMEM176A, SRD5A3, PIK3CG, NKX2-5, STUB1, ZBTB49, STARD3, PIWIL1, NR6A1, PKIG, KCNJ1, SH2B1, PSMB1, WNT7A, NUP188, VCPIP1, NRP2, SLC6A6, WNT6, XRN1, TTC4, NPM1, ZNF248, SLC30A8, TXK, VKORC1, ZNF185, MARK4, TRIB1, NCK1, LOXL2, SPHK1, MSTN, MAT1A, SOCS1, SLC27A3, TRIP12, RAB11FIP2, MT-CO3, PTGS2, NASP, MOG, SOD1, PCNA, OSBPL7, TRAF6, SLC5A9, OR2A7, UBR3, SYCE2, TNP2, TET2, MEF2C, POFUT1, IARS2, MUC19, SARS1, SIX6, STING1, PCSK6, TUBA3D, SLC25A1, WNT11, OR4F6, OGT, MAGI2, TCF7L2, TRPC3, SYNPO2L, KMT2E, SEC31A, TLR9, MAPK3, PDZD7, WASHC3, ZNF236, PIGR, OAS2, SLC26A6, TGFB1, TNFRSF14, PLGRKT, RANBP2, RBM24, SETDB2, MYO1C, NDNF, YEATS2, LAMTOR5, RAP1A, TUBB3

Column: peerj-13-20467-s006.xlsx-c5_go_v2023_2_Hs_symbols-Unnamed_902
Genes (160): NPPA, MOXD1, RAB3GAP1, RBM3, TMEM176B, SFXN5, PROS1, NAV3, PLK1, SH3GLB1, MRPS28, PENK, NRIP1, SLC39A3, TRIM37, SEL1L2, PHIP, ICMT, ZYX, MAOB, SRMS, TRIM71, MACF1, MT-CYB, VKORC1L1, TAS2R16, MAPK4, PLCG1, SETMAR, SEC31B, SULT1B1, SEMA3B, RNASE1, RTN4, LATS1, PIK3C2A, LPAR1, RPL10A, PCSK4, MAVS, ZNF239, STARD3NL, TUBA3E, TOPAZ1, TM9SF2, RAC1, TUNAR, PAFAH1B1, ZNF25, TXNDC2, TGFB3, STK10, PLEC, TRARG1, UBR4, PCSK7, SLC27A4, PF4, PDE4B, PCDHB9, TTLL12, TYROBP, WNT7A, SLC26A7, SPAG6, STOML2, TCIM, RXRG, PSMD6, WNT2, STX5, OR5AU1, POFUT2, PIWIL2, PIK3R2, PKP1, SENP6, PIK3R1, UNG, KCNJ10, PTEN, TBC1D23, TRPM4, NUP205, YAP1, SOCS3, TNFRSF21, TET3, OSBPL8, WDR41, OLR1, MSX1, TARDBP, TIA1, VIL1, WNK1, UFL1, SCGB3A1, LYAR, TRPC4AP, PLA2G1B, TRIM24, TNNI3, SOX12, POLE, SDF4, MOSPD2, KMT5A, MC3R, PDGFRB, LOXL1, RIN2, OAS3, NKX3-2, SATB1, NANOS2, OR4K1, TAB1, SLC30A5, LYG1, SLC7A11, SKI, MAGI2, MPZL3, PHF8, VPS4B, NDUFA13, PRKD1, MEIS3, YEATS4, VPS11, SLC6A1, LAG3, SLC6A4, OR2AE1, SYCE3, MYO1D, MAT2A, MCMDC2, PTH1R, PSMB10, MEF2C, SOD2, NCK2, TXNDC17, NRTN, ZBTB5, TREM2, RAP1GAP, SPHK2, VAMP8, PTK6, SEMA4C, MMD, SLC25A13, SLC6A7, XCR1, RANBP3, MUC2, PHETA1

Column: peerj-13-20467-s006.xlsx-c5_go_v2023_2_Hs_symbols-Unnamed_903
Genes (159): TRIM38, TP63, NRXN1, RLN2, PGAM5, LYN, TSC1, MT-ND1, TNFSF11, SOX13, PSMB11, NANOS3, MRPS30, SS18, PROX1, WNT7B, RAB7B, SEMA4D, SERTAD1, MC4R, SPTLC1, S100A10, PAK1IP1, RUFY3, TXNDC8, YPEL5, SEMA3C, PTK7, UBXN1, TRIM32, PHKG2, NPY5R, KCNJ11, NDUFAF4, PRKD2, PHETA2, MANF, PEX6, SKIL, PLK2, NCBP1, VRK1, RAC2, SYCP1, MATK, SLC44A4, MMD2, RNASE10, MAP1B, SOX4, SLC30A8, PHOX2A, SEC61A1, MAZ, PIK3R4, TMEM178A, WNK2, MSLN, SLC6A8, PIM1, SLC27A5, TACSTD2, LYG2, SCT, SATB2, ZDHHC5, MPL, ZNF254, PDE4D, SLC7A1, MCRS1, WNT3, PLAA, SGK1, SULT1C3, TEX11, TAS2R19, PSMD7, MAD2L2, OASL, LPXN, WIPF3, RANBP3L, TYK2, TBC1D24, OR4K13, VAV1, LATS2, TUBB, SLC25A16, IDH1, LPAR1, PTPRA, PDE12, ZBTB6, RBM4, RPL10L, MYO1E, TREM2, PCLO, STAT1, SOCS4, POGLUT1, USP44, TNNT1, TMEM107, OR2AG1, PLEK2, TSG101, TWF2, SORL1, KMT5B, MAPK6, PIK3C3, SDHD, SHANK3, PDPK1, MEFV, PPM1D, VPS25, OSBPL9, TBR1, CRIPTO, RAP1GAP2, TUBA4A, NUP210, LALBA, TRIB3, TRPM4, NKX6-1, UBE3A, SFRP1, PCSK5, PLEKHA1, VPS35, NRL, YWHAH, TGFBR1, STK11IP, SUCLA2, SPAG8, SLC6A11, OMA1, SELENON, MUC20, ZNF24, VPS13A, OR5B12, MACROH2A1, MSX2, URI1, PKP3, TM9SF4, SLC26A8, PTGES3, NCKAP1, PIWIL3, MEN1, STYX

Column: peerj-13-20467-s006.xlsx-c5_go_v2023_2_Hs_symbols-Unnamed_904
Genes (157): TSC2, PPME1, PIBF1, MAP2K3, TAF10, WNT8A, RBM46, SEMA4F, WNT3A, RAC3, SBNO2, POLR1B, SYCP2, PIKFYVE, SOX4, VPS33B, SHANK3, NCKAP1L, PSMD8, PHOX2B, SUFU, ZPLD1, MCCC1, PTGS2, ZNF250, TSLIG1, SPTLC2, MEGF8, STK31, NUP214, SLC31A1, TYMS, PCYT1B, TMBIM1, VAV2, TUBB4B, PLAUR, PLSCR3, WARS1, SHCBP1L, MUC21, TNFSF13B, OR5B17, WAC, IDH2, TUBA4B, RYK, SPNS1, NKX6-2, MRPS31, SUCLG1, ZNF263, SLC27A6, PGF, LYPLA1, MET, KMT5C, SEMA3D, PHTF1, TMEM182, NCK1, TRH, SETD2, MAFA, TPGS1, TENT4A, ODAM, MCTS1, PSMB2, LCK, MT-ND2, MACROH2A2, RNF207, TXNRD3, SOCS5, PLEKHM1, PDE4DIP, SPAST, NARF, SLC5A7, VPS13C, PTPRD, MAP3K7, OPHN1, TNNT2, PIWIL4, MCL1, SELENOS, TBX1, USP47, SGSM3, KCNJ8, MT3, PLK3, RAP1GDS1, PGRMC1, VAV1, LAMP1, PDPN, UBQLN2, SEMA5B, RNASE11, SLC25A25, SULT1C4, SEC61A2, NRXN3, MYO1F, NR1D1, NDUFS3, MPP1, MAPK7, LPIN1, PTPRO, SLC7A11, RPL11, RACK1, TSC1, PDF, TEK, OXCT1, PCSK1, STAP1, TMEM138, TSPAN17, PIK3CA, LYN, PRTG, NSD1, SKOR1, SLC6A9, RANGAP1, LRATD1, PRKDC, SLC26A9, MPO, PLAGL1, SDHAF4, WNK3, MBD2, TEX12, TRIM46, ZBTB7A, TTBK2, OR2AG2, STAT3, PIRT, PAK5, OR4K14, WLS, TGFBRAP1, UBXN10, TAS2R20, S1PR1, MME, TRIM39, SLC6A12, UBB

Column: peerj-13-20467-s006.xlsx-c5_go_v2023_2_Hs_symbols-Unnamed_905
Genes (159): SETMAR, TTC21B, RNF213, TRIM4, PINK1, WNT8B, SERPINB13, PTPRS, TPPP2, SLITRK6, PIAS1, MMP14, PHAF1, SHROOM2, TAFAZZIN, OS9, TSHR, MCCC2, TMEM215, PECAM1, STAT3, STOM, SCAF4, RNASE12, SULT1E1, ZC3H12A, PDE3A, PSEN1, SLC27A2, TMEM17, NCKIPSD, MT-ND3, TUBA8, TEX15, PDE2A, SLC8A1, SLC6A13, PALM, SEC61B, SEMA4G, PLPP3, LCMT1, MESP1, SLURP1, WNK4, RAMP1, OR2AJ1, PLCE1, POU5F1, PICK1, SPPL2C, TSPAN12, SALL1, MPST, VAV3, NSD2, TYRO3, PKM, MUC3A, TXK, IDH3A, WNT5A, SYCP2L, TELO2, SEC23A, MDC1, TBX19, SPECC1, MYO1G, TNNT3, PKD1, SEMA3E, ZNF251, STAT5B, SHOC2, VPS13D, OR4K15, PSMD9, LPIN2, PI4K2A, LYPD8, PIK3CB, MRPS33, WAPL, RAD50, NSMF, MAP2K5, MCOLN1, SUMO1, KNL1, LRCH1, MAPRE1, PDHA1, PRKG1, PLCB1, PPP1R10, MTA1, UNC119, NCK2, PTPRH, UBXN11, PSMB3, TSPO, PDZD2, MFAP3, TAS2R3, VCAM1, SLC27A1, NUP35, SH2B1, KCNT2, NEFL, VRK1, TRPC5, UCHL1, LYSET, TNFSF14, TMEM106B, PLSCR4, RAPGEF1, TENT4B, UBD, S100A11, NKX6-3, WARS2, MSN, SP1, RPL12, SLC31A2, NAV1, ZNF266, THBS1, MADCAM1, SPACA3, ORAI1, NR1D2, SPTLC3, OXCT2, ZBTB7B, SKOR2, PLK5, TRIM72, MR1, SOD1, LAPTM5, SUCLG2, RAP1GAP2, MBD5, PHF10, MAP7, SERPINA12, SLC30A5, OR5B2, VDAC1, RBM47, MKNK1, MAGI2, PTH, ZER1

Column: peerj-13-20467-s006.xlsx-c5_go_v2023_2_Hs_symbols-Unnamed_906
Genes (159): RBM4B, PSG9, MCM2, SIK1, OXSM, TNFSF18, SCAF8, SLC35C1, SPTSSA, NLGN1, PIP4K2A, SORL1, PEA15, NR1H2, SPX, LARGE1, SULT1A1, SULT2A1, SEC23B, RPL13, TTBK1, TBC1D20, MAOB, STC2, RAPGEF2, VDAC2, SLC2A10, THBS2, PUM2, WNT7A, MFHAS1, SMAD1, SPG21, PLPPR5, UNC13D, PHB2, PDHA2, MTOR, RNF220, TPPP3, SLC8A2, PLCG2, PIAS2, TTC8, MAP3K7, TUBAL3, SLC2A4RG, TENM1, KNSTRN, LCN2, UBXN2A, PKP3, RB1CC1, OR2AK2, VEGFA, TSPYL5, TYK2, MRPS34, MCOLN2, PIK3CD, XYLB, PLXNB2, PSME1, TERF2IP, VPS25, SERPINF1, LPIN3, PPARA, TBX20, RNASE13, UBE2G2, MBIP, PRKX, ZBTB7C, SEC61G, TEX19, LRG1, OR4K17, PI4K2B, TSPAN18, NAV3, TMEM53, SEMA3F, MS4A1, PTH1R, PF4, MT-ND4, MAFB, MMP2, RAF1, UBB, TRPC4, TAS2R30, SPECC1L, SYCP3, NCKAP1, PTPRJ, MUC4, PHLDB1, SH3BP1, SHOX2, WNT9A, PNPLA3, WASF3, SPCS1, NSD3, NTF3, MDFIC, MYO1H, PID1, ZCCHC3, IDH3B, TRPV4, SLC27A2, NCS1, STON1, METRN, NUP37, WDHD1, SFN, MAPRE2, TMEM175, SLC32A1, SERPINB6, MAGI2, OSBPL7, PPP1R12A, TRIM40, SLC6A14, RAMP2, MTA2, TNS1, MARCHF1, KDR, ZNF268, PALM3, VSIG4, S100A14, UGT8, ZNF253, SEMA5A, MRTO4, PDE5A, TMEM108, VRK2, LYST, NES, SUMO2, ZFAND2A, OR5B21, MKNK2, PKD1L1, PSMB4, OSBPL8, PLK1, SMAD3, STAT5A, SALL2, PDE4B

Column: peerj-13-20467-s006.xlsx-c5_go_v2023_2_Hs_symbols-Unnamed_907
Genes (160): PSME2, UBE2B, VRK3, PLD1, TTC3, SLC35D3, PRL, MAIP1, PLXNA1, UBXN2B, VPS28, PITRM1, UBE2K, SPEF1, TBR1, STING1, ZNF326, MT-ND4L, TAS2R31, TRIM27, PLK3, PIAS3, TEX264, KNTC1, USH1G, RBM15, IDH3G, SMAD2, SEMA5B, NLGN2, SECTM1, MCOLN3, STAT5B, STON2, PSMB5, TMEM64, RAMP3, NTF4, PI4KB, LEF1, RNASE2, RBMS3, TYRO3, SMAD4, TRPM4, MCM3, TXK, MTA3, KHK, WNT7B, OR4K2, P2RX1, MTSS1, SFRP1, SLTM, PTCH1, MFN2, SPHK2, SLC8A3, MAOB, SULT2B1, TERF2IP, MRPS35, PPP1R35, VSIR, PMAIP1, TUBB, MDM2, SPCS2, YES1, LYZ, ZNF274, RALB, SEC62, PTK2, NDEL1, NET1, LRIG2, OTUB1, PKD1L2, SUPT5H, PHLPP2, S100A7, PTPRO, RAPGEF3, PPARG, WDR62, PYGO2, SHTN1, TTN, SLC27A3, MUC5AC, TSC1, YKT6, SLC44A1, OXA1L, TULP3, MARCHF8, SALL4, POSTN, SYNE1, SULT1A2, OR2AP1, MSH2, PAQR3, LAT, PIH1D1, SESN1, SEMA3G, WNT9B, MYO3A, MC1R, NR1H3, SH3GLB1, PDE7B, TBX3, TMEM216, PF4V1, TESK1, LPL, TRIM41, NBDY, SCAI, MT3, VNN1, MLST8, PHLDB2, RNH1, ZDHHC7, ZNF254, THRA, ULK1, WDPCP, PLK1, NUP42, MMP24, MAPK1, MAPRE3, SPTSSB, RPL13A, SLC10A1, PDGFRA, PDHB, SLC2A4, PIK3CG, NCKAP1L, ZBTB8A, MAP1A, SOX9, MFAP2, TMEM127, SREBF2, SLC6A15, TNS4, TNFSF4, NSMF, VEGFA, PHF1, OR5B3, SERPINE2

Column: peerj-13-20467-s006.xlsx-c5_go_v2023_2_Hs_symbols-Unnamed_908
Genes (157): PDHX, USP20, SULT1A3, TMEM231, LRP1, RALBP1, SPRY2, SLC30A5, ZNF281, SPAG9, SEC63, SLC8B1, SEMA6A, TUBB1, VPS35, SGF29, PTPRS, RBMX, KRR1, MUC1, TFDP1, SLC35F1, ROBO1, UBXN2A, YWHAE, LYZL4, SATB2, PRMT1, TCTN1, PIK3R4, MARCO, NTM, PPP1R9B, POU4F1, TTC36, MGRN1, SMAD7, PSMB6, RAPGEF4, TRPV1, PLEKHN1, MLXIPL, PPARGC1B, SPCS3, MCM4, SESN2, SLC6A16, TWIST1, NUCKS1, MCU, RET, PML, WDR1, OTUB2, MNX1, PKD1L3, TFG, WRN, MCF2L, PHOX2B, NUP43, NEURL1, THY1, VPS33A, TUNAR, SIRPA, OR4K3, SPI1, UBXN4, PHLPP2, PI4K2A, PIK3CA, PICK1, SEMA4A, MFN2, LRAT, PLPP3, PSME3, SEMA3A, SUPV3L1, TNFSF9, SCGB1A1, SLC27A4, RBM15B, NCLN, ZNFX1, SMAD3, KIAA0232, NBR1, S1PR1, P2RX7, SERPINF1, MYO3B, TSC2, PYY, STK10, PTK2B, ZBTB8B, RNASE3, MAPK13, SLC44A2, TFAP4, TMEM98, TRIP13, PKD1, ZNF256, TOGARAM1, SRBD1, MARF1, P2RY11, MUC5B, MT-ND5, TBX1, SRF, MSN, TYROBP, MTCH2, IDI1, PLXNA2, ULK2, STX11, SYT6, MALSU1, NR1H4, PDILT, OR5C1, PTEN, PFN1, SMAD1, OR2AT4, KGD4, TMEM150B, SYK, PIAS4, VTN, UBE2J1, VHL, TRIM42, NLGN3, PARK7, NDN, LEP, VTCN1, MDM4, ZFP36, TAS2R38, SLC10A2, TXN, STAT6, MAP1B, PDLIM4, WEE1, LBP, MTAP, SHANK1, YRDC, XBP1

Column: peerj-13-20467-s006.xlsx-c5_go_v2023_2_Hs_symbols-Unnamed_909
Genes (158): PTK6, MCL1, RBMXL1, SMARCA2, SCMH1, TAS2R39, UBE2Q1, POLDIP3, MARK4, WEE2, MCUB, SLC6A17, OR4K5, SEMA4B, TRPV4, NEUROD1, RBMX2, RALGAPA1, PIR, L3MBTL1, MAP2K6, WDR5, MTCL1, SULT1A4, OR5D13, PDLIM5, STX12, TMEM237, STK11, ZNF296, ZBED6, PKIA, NTN1, SLC27A5, PTPRT, OTUD1, TMEM163, SLC34A1, LYZL6, SPTBN1, MEAF6, SLC10A4, RPL14, SLC44A3, UGCG, MUC16, PICK1, SPATC1L, MCM5, SEMA6B, TBX15, PSME3IP1, SFRP1, TAF1L, TTL, MT-ND6, PFN4, STK25, LRP1, SLC35G2, TYRO3, SEMA3B, PARL, PPP1R16B, NUP50, PIEZO1, PLXNA3, WNK1, WT1, TXN, SEL1L, TSGA10, NUFIP1, MYO5A, PIKFYVE, SGSM3, ZNF257, MIF, NCKAP1, TRIM43, PKD2, RHAG, TSC22D1, NSD2, MMD, SHANK3, PDK1, IDI2, VPS36, PIK3CB, NDNF, MIB2, TNIP1, KIF11, UBA7, MAPK14, UNC13A, ZBTB9, WAS, VPS33B, MAVS, ZAP70, RNASE4, LCE3A, TFRC, LGALS1, POU4F2, SAP130, RAPGEF5, PTGDR2, RAB10, TUBB2A, SIRPB1, SLC9A1, SMAD4, LRP12, TARS1, SPN, TOGARAM2, TYMP, PIAS1, UBXN6, PROK1, PSMB7, ROBO2, TNF, XRCC5, ZSWIM4, PFN2, POLE3, VIP, MOBP, SPON1, TICAM1, ZFP36L1, SRP9, TFIP11, USP33, PPP2CA, SVIP, TENM4, SRI, P2RY12, TGFB1, OR2B11, NDC1, MTOR, MAP1B, PLXNB2, NLRP3, MSTN, PIBF1, MUC6, SBNO2, SMAD2, MAP2, MRPS5, SESN3

Column: peerj-13-20467-s006.xlsx-c5_go_v2023_2_Hs_symbols-Unnamed_910
Genes (156): RAB13, MAPK3, SPPL3, OR5D14, RNASE6, MARVELD1, MCM6, VPS54, ZC3H8, TULP4, LRP11, WDFY1, TRIM43B, PITX1, TIE1, XRN1, ZFP36L2, ZNF26, SH2B1, TSG101, MID1, RALGAPA2, PIEZO1, SEMA4C, NUPR1, PTGDS, STX16, MBL2, MAP2K1, ZNF3, SYNCRIP, SLC9A2, PDK2, SLC36A2, TMEM165, MOSMO, NDE1, OTUD3, UBR2, MTURN, OR4L1, MTA1, UBXN7, MAPK1, SLC27A6, UNC5A, RHBDD2, PSME4, SSTR5, MACROD2, TYK2, PPP2R1A, PGAM2, ROBO4, NCKAP5, VPS37A, SIRPG, NDP, ZP3, UACA, PDPK1, CIMAP3, SMAD3, IDNK, SLC35A3, SLC10A5, MRPS6, SAP30, SULT1B1, SMAD5, MAP1S, TUBB2B, SPDYA, TAF4B, WWC1, ULK1, TFPT, STMN1, TFAP2A, OR2B2, SHCBP1L, PLXNA4, SEMA6C, NUP54, PIK3CD, RBMY1A1, UBD, NT5C2, P3R3URF, TNR, MTOR, TSNAX, POLR2G, SCML1, RPL15, MUC21, TMEM250, WNT10A, SCX, PKD2L1, TRPV6, SEMA3C, NF1, WNK1, TBX18, PROK2, NTN3, SEL1L2, PSMB8, TOM1, TNFAIP6, RAB11A, SSB, UBP1, POLQ, TGFA, TARS2, VAC14, MCU, MMD2, RAPGEF6, LBX1, SLC44A4, RCC1L, LRP5, SPTBN4, LCE3B, PNLDC1, TAS2R4, P2RY6, KIF12, PARP14, SMARCA4, NLRP5, SFRP2, PTPA, MCUR1, PIERCE1, PKIG, PINK1, THBS1, MYO5B, MTDH, MEAK7, PGAM4, SPON2, ZSWIM5, MUC7, PML, SETD2, PPARG, SLC6A18, LGALS12, WDR5B, STK26, PPP3CB

Column: peerj-13-20467-s006.xlsx-c5_go_v2023_2_Hs_symbols-Unnamed_911
Genes (155): LCE3C, RPL17, PSMF1, SLC9A3, KIF13A, SULT1C3, LGALS13, NDEL1, SFRP1, WDR41, WNK1, NUP58, NF2, TMEM175, PABPN1, RAB11FIP3, OBI1, SLC10A6, PDK3, PKD2L2, MTURN, WNT10B, UBXN8, TUBB3, SLC38A9, UBE2C, PDYN, OR4M1, THY1, MAPK7, SMAD6, PIK3CD, SCML2, SELENOI, SPHK1, LRP8, ROCK1, PGF, MUSTN1, MCM7, SPPL3, MMP9, TSKU, PTGER3, SMARCB1, VSIR, OR5D16, TAS2R40, NCKAP5L, WWC2, MAP2K2, SHANK3, PIP4K2A, UNC5B, MASTL, SAP30L, NT5E, MED1, U2AF2, SMAD4, MOV10, MCHR1, SH3GLB1, SIGLEC15, ZNF304, RAPGEFL1, PAFAH1B1, VSTM2L, TAF7L, SEMA4D, POMT1, UBE2K, PITX2, WNT11, OR2B3, SEMA6D, SLC35B2, NDRG4, OTUD4, ZNF260, STX19, PROP1, SENP1, PAWR, STK4, RNASE7, TFRC, RDH13, PIERCE2, IDO1, VAMP2, PNPT1, ZEB1, PPP2R2D, PIGA, SQSTM1, TSG101, TNXB, NTN4, ZSWIM6, PTPN1, RALGAPB, MUCL1, SLC6A19, MUC4, UCHL1, TGFB1, RHCE, LRP5, SIRT2, VPS37B, STON1, ZMIZ1, TARS3, TRIM44, MALT1, UMOD, MAP3K13, TMEM39A, PIK3CG, ST3GAL1, MAPK14, MTHFS, SEMA3D, MID2, SLC44A5, MYO5C, MRPS7, POT1, PLA2G3, TSNAXIP1, RBMY1B, SLC28A1, PLXNB1, PGAM4, TOR1A, YAP1, MECOM, LBX2, TIRAP, ZP4, PSMB9, PPP3R1, SRBD1, RAB1A, TAB2, NME2, PPARGC1B, TYROBP, MECP2, TFAP2D, STAT3, TBX19, TNFRSF11B, MTA2

Column: peerj-13-20467-s006.xlsx-c5_go_v2023_2_Hs_symbols-Unnamed_912
Genes (155): TIA1, SIK1, STC1, PGK2, PRCP, TGFB1, PTEN, PAFAH1B2, PSMC1, TAS2R41, TAFAZZIN, WWC3, WNT2, MYDGF, UBAC2, STRAP, OTUD5, PROX1, RNASE8, PHACTR1, PAK1, NUDT16L1, CIMAP3, MED13, SIRT6, IDO2, PPBP, WNK1, SRC, PJVK, TMEM184A, SULT1C4, RAB1B, MCM8, PIP4K2B, MXRA8, UNC5C, SPTA1, ZNF263, LGALS14, PLA2G4E, UCHL1, MAPK3, PKDREJ, NCKIPSD, TOR1AIP1, SLC35C1, MDK, SMAD5, TGFB2, MEF2C, MTLN, LRRC15, OGT, LDB1, MYO6, ROCK2, PTPN11, TNFSF18, NOCT, MAP2K6, SRP9, ZEB2, YES1, OR2B6, PDK4, MYB, SIRT2, VPS37C, OR5D18, VAMP4, SEMA4F, PIK3R6, WNK3, TMEM41B, UBE2L6, SLC6A2, RIPK1, SLC28A2, ZSWIM8, SELENOK, MED1, TUBB4A, ST3GAL2, SMARCC1, SCML4, TAB3, MAU2, VANGL2, RALGDS, SEMA3E, MTA3, TJP1, SGCB, PBK, TAT, TRAF6, LCK, REEP1, SLC9A4, TSPAN18, RARRES1, TSPAN32, SPINK1, RAB11FIP4, NTNG1, POU1F1, UMODL1, PDZD11, OR4M2, KIF13B, SEMA7A, STOM, RBMY1D, MTUS1, MRPS9, NECTIN1, MNAT1, PTGER4, PPP2R5B, PITX3, SERPINF2, POMT2, PIGB, STX1A, SHB, NDUFA1, MAOB, WASF2, LRP6, PIK3R3, MAPKAPK2, SLC39A13, PLXNB2, MIER1, NFATC4, POLDIP3, TSPAN8, SMARCB1, SLC45A3, UBA1, ZNF337, RPL18, ZNF366, NUP62, UPF1, SASH1, TRIM45, WRAP73, VTCN1, MAP3K20, TBX2, MT3, UBE2I, SLC10A7

Column: peerj-13-20467-s006.xlsx-c5_go_v2023_2_Hs_symbols-Unnamed_913
Genes (153): TBXAS1, NODAL, PDZRN3, THAP9, ST3GAL3, MTARC1, WNT2B, OTUD6A, TLN1, MIF, SIRT6, POU2F1, UNC5D, SELENON, TGFB3, OIP5, PRDM14, PIK3R4, TGFBR2, PKHD1L1, SMARCC2, PPARG, PHLDA2, NECTIN2, SULT1E1, MAP2K3, LCN2, UBE2N, LGALS16, WNT3A, STUB1, POLR2G, SLC28A3, ZFAT, MAPK15, NDUFA10, PKN1, LEMD2, VASH1, RALGPS1, PIP4P2, LRRK2, IDS, TRIM29, WNT5A, MAPT, MEF2C, WBP1L, STX2, NTNG2, ZNF703, MTCH1, TMEM67, WDR73, PBLD, UPF3A, SRC, TAS2R42, MYADM, PGM3, STRA8, PAK2, SERTAD1, ZNF343, NUPR1, MRRF, PTPN13, RNASE9, SLC6A20, MYMK, MTM1, SRI, SPN, RBMY1E, RAB25, MAPK8IP2, TIMP1, SGTA, RETSAT, PIM1, PAFAH1B3, PRRX1, UBA2, PPP3CA, SLC39A14, PSMC2, SKAP1, RORA, TSPO, RASA1, MBIP, PELO, PPIF, SERPINB2, MCM9, RNASEK, TBX20, PTGS2, PIGC, SEMA4G, MAPK1, STC2, PTK2, SMG9, TNFSF4, SCRT1, WWTR1, VAMP7, NFE2L2, RPL18A, SIK1, YWHAH, NUP62CL, TUBB4B, SSB, UBE2D3, TOR1B, SMAD6, MOB1A, TRIM46, TMEM192, RAB17, ZYG11A, LRP8, SLC35D2, MEIOB, PLXNB3, PLA2G1B, ZNF264, OR5F1, PLEKHA3, TBATA, KIF14, SLC9A5, OR2B8, MYO7A, SEMA3F, UCHL3, SLC11A1, TSPY1, MDM2, MYC, XPC, TAF1, USP10, VPS37D, MUL1, SCAI, OR4M2B, SMG1, NUCLEOLIN, UBE2L3, SIPA1

Column: peerj-13-20467-s006.xlsx-c5_go_v2023_2_Hs_symbols-Unnamed_914
Genes (152): TMEM80, UBE2W, SEMA5A, PPM1E, USP26, STAP1, MAPK9, RAB18, RASA2, SIN3A, UNC93B1, OR2C1, TUBB6, TSPY10, TDO2, PLEC, LTB4R2, SERPINB4, SLC29A1, LEUTX, NDUFA11, MYB, PLCB1, PKNOX1, PLEKHA8, SMARCD1, ZFHX2, RALGPS2, SPRED1, POU3F3, TRIM47, WFS1, PHLDB2, LGALS2, LDLR, MTMR2, MAPK8IP2, PENK, PALM, PRICKLE1, OAS1, STX3, TGFBR1, PIGF, NEDD4, SLC9A6, RPGRIP1L, PCDH17, RAC1, PPARGC1A, MEIOC, XBP1, SKIL, PTPN2, TBX3, USP18, SIRT1, MTMR14, MOB1B, SIRT7, SYNCRIP, PSMC3, YY1, UCHL5, TH, SLC11A2, STEAP2, UBA3, NOG, TAF15, PLXNC1, SRPRB, PGR, TBC1D20, WNT5A, PSEN1, RPL19, MYBPC1, REXO2, SCARB1, MYCL, SULT2A1, VPS41, MAP2K6, TRO, ZNF764, TPGS1, SMAD9, NUP85, MINAR1, SETD3, MYMX, SCRT2, OR4N2, PPP6C, XRCC2, NFKB1, SELENOS, LRRK2, PTK2B, VAV1, PIP5K1A, MYO7B, ZNF345, SEMA3G, UBE2S, TMEM230, PIK3R5, PINK1, IDUA, WDR1, STUB1, PEMT, TAS2R43, TLR2, SLC6A3, TTN, SMIM14, MBLAC1, PPP1CA, ZYG11B, MRS2, NDC80, WNT3, OTUD6B, THOC1, MED1, MERTK, TNMD, TIMP2, PTH, STXBP4, NTRK1, RNF125, MAPK14, ZNF267, SLC39A8, RNASEL, SH2B2, MEIS3, MARS1, ST3GAL5, UBE2G2, RBMY1F, MCMDC2, OLIG1, TWSG1, SMPD1, SLC39A4, KIF15, VASH2, PAFAH2

Column: peerj-13-20467-s006.xlsx-c5_go_v2023_2_Hs_symbols-Unnamed_915
Genes (153): TBX4, MDN1, OAS3, SH3BP4, MTMR2, MTREX, RPL13A, USP27X, OTUD7A, MAP2K7, UBL7, MEN1, PER1, SMARCD2, PIGG, PTHLH, METRNL, MYBPC2, MBTD1, NUP88, OLIG2, VASP, SELENOT, PFN1, SLAIN1, TAS2R45, TAF9, KIF16B, SLC51B, UHRF1, ZFHX3, MYO18A, UFD1, OR4N4, RAB21, WDR38, PAM, PIP5K1C, MINK1, MAPK3, PSKH1, PLXND1, TLR4, NGF, MOB2, PITHD1, TECR, TUNAR, UBE2J1, PTPN22, PPP1R1B, RASA3, TICRR, YAP1, SCG2, ZBTB7A, ST6GALNAC3, OR2C3, PIN1, SMARCA2, LYN, RNASET2, SMO, TRPV4, SLC6A4, POU4F1, SERPINB9, PHPT1, SSNA1, NOS3, SCX, MSRA, THOC6, VPS4A, PHB2, RPL21, UBA5, WNK3, SKA1, MAS1, PLEKHG5, PKNOX2, TNN, WNT3A, TSPY2, LTA, TGFBR2, RAD51B, PRKACA, SIRT2, RBMY1J, STX4, NDUFA12, PPP1R15A, TYROBP, SPRED2, NTRK2, YEATS2, NDE1, LGALS3, RNF139, SLC12A1, PRAP1, NEDD4L, IER3, SUB1, TRIM48, SIPA1, MAPT, ZZZ3, SLC44A2, MYF5, PSMC4, TBC1D21, USP42, LEAP2, SEMA5B, TUBB8, SEMA4A, SMPD2, MYC, TIMP3, LHX1, SULT2B1, ZNF350, RGPD1, ZNF268, OR5H1, PAQR3, SLC29A2, XRCC3, TMEM25, TACO1, MTOR, UNK, SLC9A7, PPIA, XCL1, PCGF2, SETD4, PTPN23, TMF1, TPM1, RAN, PPEF2, SUPT3H, PLCB2, STEAP4, PIK3R6, VAV2, STAT5B, MEGF10, MYOC

Column: peerj-13-20467-s006.xlsx-c5_go_v2023_2_Hs_symbols-Unnamed_916
Genes (155): UPK3A, SEMA4B, NDUFA13, PRKACB, POU4F2, ZC3H12A, PPP1R15B, TBX5, XIAP, SUPT4H1, OLIG3, OR4N5, OR5H14, SIRT4, PER2, PCSK9, PLK2, RASA4, TNR, MYD88, UFL1, SERPINC1, RBP4, SMARCD3, TECRL, PLAG1, RPS7, WNT4, RGPD2, PLCB3, TUBB8B, ZFHX4, PARK7, SETSIP, CDC50A, MOB3A, RAB25, SKA2, VPS53, USP29, TAPBP, MAP3K14, SMPD3, MYOM2, STIM1, NEDD9, RPL22, MUS81, KIF17, TSPY3, SCRT1, MBTPS1, YEATS4, MARK1, MYBPC3, ME1, WNT1, PSMC5, RANGAP1, TIMP4, MIOS, SMARCA4, PITPNB, RPA1, SLC9A8, NGFR, SYNJ1, SMPD1, MTPN, PPP1R9B, ULK1, ST6GALNAC4, ZNF354B, LHX2, UBA52, METTL21C, MAPK8, PRC1, PIKFYVE, RALA, NTRK3, PIGH, RNF31, NUP93, SUDS3, UBE2J2, STAU2, OASL, YBX3, MSRB2, STAT6, TARDBP, MAS1L, TGM2, USP9X, MET, SIRT1, PPM1F, WDR7, SEMA6A, VAV2, PPIA, SNAI1, TRIM49, UBQLN1, ZNF273, PFN2, MYF6, PTPN3, TBP, RNF125, MARCKS, OR2D2, SDCBP, SLC29A3, VAV3, TSPAN32, LGALS7B, MYO1B, PANK2, UNC119, MESP1, SERINC1, MTMR3, IFNG, PIK3C2A, SHC1, TLR2, TAS2R46, PHC2, TIGAR, TMOD1, PLEKHF1, SLC12A2, TLR6, SLAIN2, SPRY1, TVP23A, NDEL1, LEP, SLC6A5, PTPN6, STX6, PTCD2, PML, MESD, LYST, OTUD7B, PIN4, LTA4H, TPM2, PTK2B, PKDCC, SLC45A2, NOTCH1

Column: peerj-13-20467-s006.xlsx-c5_go_v2023_2_Hs_symbols-Unnamed_917
Genes (154): MAPK8IP2, TLR4, PRDM7, RBPJ, SMARCE1, MYO18A, ONECUT1, ROMO1, TBPL1, LHX3, TVP23B, PNP, SIRT2, TOB1, SUPT5H, MYLK3, WNT5A, LTF, KIF18A, PRG3, ZNF274, PTN, RASA4B, VPS54, ST6GALNAC5, NOTCH2, ULK2, USP17L2, VEGFA, SLC12A3, RAP1A, MAX, MYO6, MAP3K5, PIGK, SMPD4, OR4P4, TIMELESS, SERPINE1, METRN, RPL22L1, RPA2, RAB27A, TMOD2, MYOZ1, SDR16C5, MTR, TRIM49B, ZNF366, UBA6, SLC46A1, TMEM45B, SULF1, PGAM1, MSRB3, PLCB4, PPP3CA, TIPRL, PBX1, MFAP3, XRCC5, PDCD4, PLK3, PLAGL1, SEMA6B, TBC1D14, TARBP2, SCRT2, THBS1, SLC6A6, PKDCC, PINX1, SOBP, TBX6, NDUFA2, TPM3, TH, WNT16, PIK3C2G, MOB3B, NDRG1, YY1, USP33, MEX3C, SETX, YES1, PPIB, SEMA4C, TUBD1, POU5F1, PARM1, PILRB, NEFH, SERP1, SPRY2, PYHIN1, SYNJ2, WNT1, MBTPS2, UFD1, UGGT1, OR2D3, VAMP3, NUP98, PI3, MARK2, PTPRB, PGRMC1, SLC29A4, STIM2, TSPY4, LGALS9, UBE2L3, MARCKSL1, TTYH1, STIM1, ZDHHC7, MTMR4, SLC11A1, MYBPH, SMARCB1, TAS2R5, PRKAR1A, PPP1R12A, SMPD3, STING1, OTULIN, SKA3, IGF1, LETMD1, OR5H15, OCLN, YTHDC2, NUMB, TMC8, ME2, LYVE1, METTL3, SIRT6, ZFP1, PKM, SHMT1, USP9Y, RGPD3, NHERF1, PLEKHF2, SLC9A9, RRAS, PTCH1, PSMC6, STX7, RNF135, MYBBP1A, VAV3

Column: peerj-13-20467-s006.xlsx-c5_go_v2023_2_Hs_symbols-Unnamed_918
Genes (150): MYZAP, LGMN, RGPD4, SIX3, SLC2A1, LTK, SERP2, PIK3CB, TCFL5, MSTO1, MYO1G, TAFAZZIN, POLD4, MBD5, METRNL, PRDM9, TMOD3, RPL23, TLK2, RAP1GAP, TPM4, STXBP1, OR5H2, SMG1, QDPR, TAS2R50, PIM1, UMOD, TOB2, MARF1, TMEM59, SULF2, WNT4, TINF2, ZAP70, PARN, PLCD1, UGGT2, SLAIN1, MAVS, PPP3CB, PLAGL2, PLEKHJ1, ZFP36L1, SLC6A7, THAP4, PC, MYOC, PDCD6, OTULINL, NIBAN2, NOTCH4, SOCS3, WNT5B, VDR, TLX3, MTMR8, NUTF2, SPRY3, VPS8, SDC4, UTP14C, LZTFL1, SMO, SEMA6C, KIF18B, RP9, VCAM1, ZFP36, TRIM49C, PHACTR1, ST6GALNAC6, SLC18A3, RNF166, MYOZ2, ZFP14, RAB27B, PTPRC, THPO, PLA2G3, PGLYRP2, MBD2, RASAL1, ME3, PIGL, SEMA4D, ZNF275, PLA2G10, SMUG1, RSPO2, OR4Q2, RPA3, WNT10B, SLC12A4, PPP1R14D, MYOCD, UBA7, MFAP2, ZNF398, SHOC2, XRCC6, USP50, NDUFA3, PSMD1, PTEN, LGALS1, VIPAS39, SLC46A2, RCC1L, MUL1, SLC9B1, MFHAS1, MCIDAS, TBXT, SLC11A2, OR2F1, MYF5, ULBP1, PTPN11, PLPPR1, PPM1E, TSPY8, IGF2, TARDBP, ONECUT2, UBL4B, OGG1, SF3B1, MOB3C, POU6F1, NEB, SUPT7L, STK11, PRKCA, RAP1B, TBC1D25, NEFL, TUBB1, TUBE1, LHX4, SERPINE2, PJA2, SMPDL3A, MAP3K7, NUMBL, TMEFF2, TVP23C, USP9X, PIAS1, YWHAE

Column: peerj-13-20467-s006.xlsx-c5_go_v2023_2_Hs_symbols-Unnamed_919
Genes (152): LHX3, NYAP1, PRDX1, MYPN, TCP1, RASAL2, ZNF277, TOMM70, PTGIS, PLA2G4E, PLEKHM1, HEMK2, IGFBP3, PLSCR1, SLAIN2, ZFP2, TIAL1, PSMD10, RPN1, RGPD5, TMEM9, PRICKLE1, TSPY9, MC4R, SKIL, MCM2, PIK3CD, UTP20, TAS2R60, SVEP1, YES1, STK39, SLC12A2, PLCE1, MFAP3, KIF19, RAB34, SEMA4F, WNT2B, RAP2A, STMN1, UBAC1, TMEM108, PPM1F, TCAP, MYSM1, PIGM, PDE10A, RNF185, LHX5, TARS1, VLDLR, NOTUM, RPA4, PRKCD, LGALS2, SLC25A4, MBP, SUPV3L1, PLS1, PARP1, MFHAS1, SLC2A10, WNT5A, MYRF, MT-ATP6, RAP1GAP2, ST8SIA2, ZBED1, UBL5, QPRT, PPP1R15A, OVCH1, MBL2, PKD2, SERPINF2, RSPO3, MFNG, TIPIN, TBK1, OR5H6, NDUFA5, ZFP36L1, TWSG1, UST, PTPRJ, PTPN13, POU3F2, MELK, PHAF1, WNT7A, TPPP, SET, PIM2, ULBP2, VEGFA, SMG5, MAX, TALDO1, SLC6A8, PICK1, TUBG1, UHRF1, ZFPM2, PPARA, TXLNA, PICALM, SLC48A1, MUSK, MYH10, SOD1, ZNF404, NXF1, NEGR1, SMPDL3B, OOEP, SNAP23, RPL23A, SEZ6L, MOK, SEMA6D, MFN2, SLC12A5, OR4Q3, ONECUT3, PRKCB, STXBP2, VCX, LY6G6D, THEM4, NKX2-5, MTMR9, TMEM39A, SNCA, SIK2, SDCBP, PCCA, TMOD4, MYOD1, TM4SF20, MAP4K2, SFPQ, OR2F2, MACF1, PLA2G2A, SPRY4, TRIM49D1, VRK1, USP6NL, NEBL, VEGFC, RDX

Column: peerj-13-20467-s006.xlsx-c5_go_v2023_2_Hs_symbols-Unnamed_920
Genes (152): PLK3, PLA2G5, PIK3CG, SYNDIG1, RUNX1, PRKDC, PMF1, RAB35, SEMA7A, TAMM41, WNT3A, NAA11, MGAT5, LGALS3, OVCH2, NXT1, PRKCA, NPHP3, PRKD1, MXRA8, TK1, SOS1, SLC6A9, YTHDF2, VCP, OR2G2, VIM, SETD5, TNF, WNT7A, ST8SIA3, PTPRO, LY6H, STXBP3, PSMD11, MFGE8, PIGN, ORC2, VASH1, ZNF431, MT-ATP8, RAP1GDS1, MAPK1, PARP3, UBR5, NAA10, STOML2, PIN1, TRIM49D2, MORC3, PHB2, SERPING1, PTGS2, VASP, TCP11, SELE, TCF15, SEMA4G, ZNF28, NDUFA6, POU3F3, TP53, SIN3A, TPPP2, PCCB, SNCA, MYOG, TMOD1, TAS2R7, ZFX, MFSD2A, WNT9B, QRICH2, PLCG1, MDM2, MC4R, RPP21, TSSK1B, NYAP2, RASAL3, PPARD, TYK2, STUB1, PIM3, SLC2A11, NEFH, TMEM14B, SLC25A5, KIF1A, SFRP2, SYK, SLC4A11, MTOR, SPTBN4, UMOD, ZFP28, PLXDC1, PPP1R15B, MYH9, SLC12A6, THEM5, MACIR, SKP2, TUBG2, RELA, ULBP3, SOAT1, WAPL, RAP2B, LHX4, MZB1, SEZ6L2, SMG6, TYRO3, MCM3, MZT1, OPA1, TICAM1, ZFP36L2, NKX2-6, PDE11A, PPP1R12A, RNF19B, RGPD6, PIK3CA, FASTKD4, SLC9B2, UBB, SLC12A5, TARS2, TMEM9B, VDAC3, OR4S1, STMP1, RPL24, LHX6, TMED2, PRDX2, ZDHHC1, MERTK, MBTPS1, MFN2, PKHD1, SLAMF1, MB21D2, PTPN2, PLA2G3, NEK1, VEGFB, IGFBP4, VPS28, RPN2

Column: peerj-13-20467-s006.xlsx-c5_go_v2023_2_Hs_symbols-Unnamed_921
Genes (150): ME1, PKN2, TICAM2, TK2, MADCAM1, POU4F2, UBC, ORC3, SMG7, PTK2, PSMD12, NAA80, RGPD8, ZNF280A, YTHDF3, UBE2Q1, NAA11, PRMT1, SNX27, WNT4, OR2G3, MOS, ST8SIA4, STXBP5, PIK3R1, SETD4, SLC25A31, TBPL1, SELENOK, PLN, PDE2A, MT-CO1, LHX8, NAA25, N4BP1, PINK1, TMEM98, VEGFC, RASGEF1A, SLC9C1, IL1B, PIN1, STOML2, SORD, LIG4, TARS3, MYB, MET, ZFYVE19, SYNE1, SLC6A4, TPPP3, UMOD, RAB12, UBXN2B, PRKCB, RNF213, VDR, TSSK2, PLCG2, SLC8A1, PPARG, OPRK1, SLF1, USE1, NXT2, TMEM132A, THNSL2, TCP11X1, VAX1, RET, TMUB1, RPP30, STX4, TYRO3, TRIM5, MAPK11, TMOD2, SLC12A6, ZFP3, PLA2G5, OBSL1, MTPAP, TAS2R8, STYXL2, MYRF, LY86, ZFYVE27, ZDHHC11, OR5I1, PARP4, PI4K2A, MCC, PLXND1, SLC12A7, SLC2A12, NEK3, PITHD1, PTPN22, TCF21, NEFL, KIF1B, NKX3-1, TECPR1, NPPB, RXFP1, MGARP, PIGO, SLC4A8, PPP1R14D, PTPRQ, MBD1, MFSD2A, RPL26, VPS33B, SIRT1, TNKS, VPS26B, MYL12A, PRKD2, SOCS1, PLA2G6, SQSTM1, ZMIZ1, NDUFA8, OR4S2, RYR1, MIA, TAB1, ZNF436, RAP2C, SHH, SERPINF1, SEMA5A, TP53INP1, SETDB1, P2RX7, SOX10, TUBGCP2, LGALS3BP, PRDX3, RAPGEF1, PCK1, MIB2, RAB8A, WT1, MCM4, MCHR1, PPP1R16B, POLR2M

Column: peerj-13-20467-s006.xlsx-c5_go_v2023_2_Hs_symbols-Unnamed_922
Genes (152): SERPINI1, SLC1A1, NDUFA9, TDG, ZNF439, MID1, LGALS4, SNX4, P4HB, VRK2, SLF2, XBP1, WTIP, YWHAZ, SETDB2, RAB7A, UCN, RAPGEF1, VTN, VIP, PRR16, MICA, PCK2, TMEM98, RFTN1, KIF1C, SYT1, SIRT2, OR5J2, PDE3A, ST8SIA6, ORC5, MBD2, SVIL, PARP9, RPP38, MCM5, MRE11, PRKCE, ZNF280B, ZDHHC11B, OGDH, NAA15, MYSM1, SLF1, NAGK, ZFP30, TIFA, SURF4, MYCBP2, USP13, TMX2, UBASH3B, MGAT3, TCF25, NPR1, TUBGCP3, TBX2, PPP1R15A, SEMA5B, TENT2, PICALM, VDR, PLAA, PPARGC1B, TCIRG1, VEGFD, SLC5A7, SLC2A13, RASGEF1B, PTPRT, OPRM1, MT-CO2, PKNOX2, LILRB1, PSMD13, SOCS2, PINK1, SELP, PRKDC, VEGFA, MCTP1, OR2G6, SMYD3, MTREX, PLA2R1, POU1F1, TRIM50, UBD, SLC12A8, TP63, TMEM161A, LY96, NKX3-2, SPAM1, PTPN23, ZMIZ1, OR4X1, SETD6, TNF, TSSK3, MEAK7, PIK3R3, PRDX5, VAX2, NAT10, SLC25A4, ZNF35, PPP1R7, RGS7, PLCH1, MAPK14, TAS2R9, WNT5A, OAZ1, SLC8A2, PIWIL1, TNNT1, SHOX, UCN3, SFTPA1, SLC9C2, PNLIPRP2, RPL26L1, PIPOX, IL4, NEFM, TDRD1, SOX11, PIGP, RAPGEF2, PPARD, STX4, PMAIP1, MICU1, RNF216, TIGAR, TPR, NAA60, RAC1, STXBP3, UNC13D, ZFYVE26, MYL9, SRC, MIEF1, WASHC2A, NEO1, PTK2B, LHX9, RYR2, TMOD3
